Paper: PMC5054341 (part 3 of 4)
Gene lists read by software from the paper's tables and supplementary files (Rummagene). Names were converted to human gene symbols, whatever the organism studied; row order is not kept.

Column: 10.1074_M116.060368_mcp.M116.060368-1.xlsx-Tabelle1-Gene_Name
Caption: Supplemental Data
Genes (1902): A1BG, A2M, AARS1, ABCB6, ABCC4, ABHD11, ABHD14B, ABHD16A, ABI1, ABLIM3, ABRACL, ABRAXAS2, ACAA1, ACAA2, ACADM, ACADS, ACADSB, ACADVL, ACAP1, ACAP2, ACAT1, ACAT2, ACBD3, ACLY, ACO1, ACO2, ACOT13, ACOT2, ACOT7, ACOT9, ACOX1, ACP1, ACSL4, ACSL5, ACSS1, ACSS2, ACTA1, ACTB, ACTBL2, ACTG1, ACTN1, ACTN3, ACTN4, ACTR10, ACTR1A, ACTR2, ACTR3, ADAM10, ADCY6, ADD1, ADD3, ADH5, ADISSP, ADRM1, ADSL, ADSS2, AFAP1, AFG3L2, AFM, AGPAT1, AGPS, AGT, AGTRAP, AHCY, AHCYL1, AHCYL2, AHSA1, AHSG, AIFM1, AIMP1, AIP, AK1, AK2, AK3, AKAP19, AKR1A1, AKR1B1, AKR1C2, AKR7A2, AKT2, ALAD, ALB, ALDH16A1, ALDH4A1, ALDH6A1, ALDH9A1, ALDOA, ALDOC, ALOX12, AMBP, AMPD2, ANGPT1, ANK1, ANO10, ANO6, ANXA11, ANXA2, ANXA3, ANXA4, ANXA5, ANXA7, AP1B1, AP1G1, AP1M1, AP1S1, AP1S2, AP2A1, AP2B1, AP2M1, AP3D1, AP3M1, AP3S1, APCS, APEH, APLP2, APMAP, APOA1, APOA2, APOA4, APOB, APOBR, APOC1, APOC3, APOD, APOE, APOH, APOL1, APOOL, APP, APPL1, APPL2, APRT, AQP1, ARAP1, ARCN1, ARF3, ARF5, ARF6, ARFGAP2, ARFGEF2, ARFIP1, ARHGAP1, ARHGAP10, ARHGAP17, ARHGAP18, ARHGAP45, ARHGAP6, ARHGDIA, ARHGDIB, ARHGEF1, ARHGEF12, ARHGEF7, ARL1, ARL3, ARL6IP5, ARL8A, ARL8B, ARMCX3, ARPC1B, ARPC2, ARPC3, ARPC4, ARPC5, ARPP19, ARRB1, ASAP1, ASAP2, ASL, ASPH, ATAD3A, ATAD3B, ATE1, ATG3, ATIC, ATL1, ATL3, ATP11B, ATP13A1, ATP1A1, ATP1B3, ATP2A2, ATP2A3, ATP2C1, ATP5F1A, ATP5F1B, ATP5F1C, ATP5F1D, ATP5F1E, ATP5ME, ATP5MF, ATP5MG, ATP5MK, ATP5PB, ATP5PD, ATP5PO, ATP6V0A1, ATP6V0D1, ATP6V1A, ATP6V1B2, ATP6V1C1, ATP6V1E1, ATP6V1F, ATP6V1G1, ATP6V1H, ATP8A1, AZGP1, B2M, BAG2, BAG5, BANF1, BANK1, BASP1, BAX, BCAP29, BCAP31, BCL2L1, BDNF, BET1, BICD2, BID, BIN2, BLMH, BLVRA, BLVRB, BOLA2, BPNT1, BRK1, BSG, BTF3L4, BTK, BZW1, BZW2, C11orf68, C16orf54, C19orf33, C1QBP, C1QC, C1S, C1orf116, C1orf198, C2CD2L, C3, C4A, C4B, C4BPA, C5, C7, C8A, C8G, C9, CA1, CA13, CA2, CACYBP, CAD, CALCOCO1, CALD1, CALHM5, CALM1, CALR, CALU, CAMK1, CAMK2B, CAND1, CANX, CAP1, CAPN1, CAPNS1, CAPZA1, CAPZA2, CAPZB, CARHSP1, CARMIL1, CARS1, CARS2, CASP3, CASP6, CASS4, CAST, CAT, CAVIN2, CBL, CBR1, CBR3, CCDC43, CCDC6, CCDC9B, CCL5, CCN2, CCNY, CCS, CCT2, CCT3, CCT4, CCT5, CCT6A, CCT7, CCT8, CD109, CD151, CD226, CD2AP, CD36, CD40, CD40LG, CD47, CD55, CD58, CD59, CD5L, CD63, CD84, CD9, CDC37, CDC42, CDC42BPB, CDC42SE2, CDC50A, CDIP1, CDIPT, CDK5R2, CDKN2D, CDS2, CDV3, CELSR2, CERS2, CES1, CFB, CFH, CFI, CFL1, CHCHD3, CHID1, CHKB, CHMP1A, CHMP1B, CHMP2A, CHMP4B, CHMP5, CHMP6, CHORDC1, CIAO1, CIAPIN1, CIRBP, CISD2, CKAP5, CKM, CLCN3, CLDN3, CLDN5, CLEC1B, CLIC1, CLIC4, CLINT1, CLIP1, CLIP2, CLPP, CLTA, CLTB, CLTC, CLU, CMIP, CMPK1, CMTM5, CMTM6, CNDP2, CNN2, CNP, CNPY2, CNPY3, CNST, COA3, COASY, COG3, COMT, COPA, COPB1, COPB2, COPE, COPG1, COPG2, COPS2, COPS3, COPS6, COPS7A, COPS8, COPZ1, CORO1A, CORO1B, CORO1C, COTL1, COX4I1, COX5A, COX5B, COX6B1, COX6C, COX7A2, COXFA4, CP, CPNE1, CPNE2, CPNE3, CPT1A, CPT2, CRACD, CRAT, CRELD2, CRK, CRKL, CRLF3, CRYL1, CRYZ, CS, CSE1L, CSK, CSNK2A1, CSNK2A2, CSNK2B, CSRP1, CSTB, CTDSP1, CTDSPL, CTNND1, CTPS2, CTSA, CTSB, CTSC, CTSD, CTSG, CTSW, CTTN, CUL5, CUTA, CXCR4, CYB561D2, CYB5A, CYB5R1, CYB5R3, CYC1, CYCS, CYFIP1, CYRIB, CYTH2, CZIB, DAAM1, DAG1, DAPP1, DARS1, DARS2, DAZAP1, DBN1, DBNL, DCTD, DCTN1, DCTN2, DCTN3, DCTN4, DCTN5, DCTN6, DCUN1D1, DCXR, DDAH2, DDB1, DDI2, DDOST, DDRGK1, DDT, DDX1, DDX19A, DDX3X, DDX6, DECR1, DEFA1, DENND2C, DENND3, DENR, DERA, DGKG, DHCR7, DHRS4, DHRS7, DHRS7B, DHX29, DIABLO, DIAPH1, DIPK2A, DLAT, DLD, DLST, DMTN, DNAJA1, DNAJA2, DNAJB1, DNAJB11, DNAJB2, DNAJB6, DNAJC3, DNAJC7, DNM1, DNM1L, DNM2, DOCK10, DOCK8, DOK1, DOK2, DOK3, DPM3, DPP3, DPP9, DPYD, DPYSL2, DSTN, DTD1, DTYMK, DUSP3, DYNC1H1, DYNC1LI1, DYNLL1, DYNLL2, ECE1, ECH1, ECHS1, ECM1, EEA1, EEF1A1, EEF1B2, EEF1D, EEF1E1, EEF1G, EEF2, EFEMP1, EFNB1, EFR3A, EGF, EHBP1L1, EHD1, EHD3, EHD4, EIF2B1, EIF2B5, EIF2S1, EIF2S2, EIF2S3, EIF3B, EIF3C, EIF3D, EIF3E, EIF3F, EIF3G, EIF3I, EIF3J, EIF3K, EIF3L, EIF3M, EIF4A1, EIF4A2, EIF4B, EIF4E, EIF4G1, EIF4G2, EIF4G3, EIF4H, EIF5, EIF5A, EIF6, ELMO1, ELOB, ELOC, EMC2, EMD, EMILIN1, EML2, EML4, ENAM, ENDOD1, ENO1, ENO2, ENO3, ENSA, EPB41, EPDR1, EPHX2, EPN1, EPRS1, EPS15, EPS15L1, ERAP1, ERBIN, ERGIC1, ERLIN1, ERP29, ERP44, ESAM, ESD, ESYT1, ESYT2, ETF1, ETFA, ETFB, ETHE1, ETV1, EVA1B, EXOC1, EXOC2, EXOC3L4, EXOC4, F11R, F12, F13A1, F13B, F2, F2R, F5, F8A1, FABP5, FAF2, FAH, FAM114A2, FAM120A, FAM162A, FAM177A1, FAM3C, FARSA, FARSB, FASN, FCER1G, FCGR2A, FDPS, FERMT3, FGA, FGB, FGD3, FGD4, FGFR1OP2, FGG, FH, FHIP2A, FHL1, FHL2, FHOD1, FIS1, FKBP15, FKBP1A, FKBP2, FKBP3, FKBP5, FKBP8, FLII, FLNA, FLOT1, FLOT2, FN1, FN3K, FN3KRP, FRMD4B, FSTL1, FTH1, FUT8, FYB1, FYN, G3BP1, G6PD, GALK1, GALNT1, GALNT2, GAMT, GANAB, GAPDH, GAPVD1, GART, GAS2L1, GATD1, GATD3, GATM, GBE1, GBF1, GC, GCLM, GCSAML, GDI1, GDI2, GET3, GFUS, GGA3, GGCT, GIPC3, GIT1, GK, GLA, GLB1, GLIPR2, GLO1, GLOD4, GLRX3, GLS, GLTP, GLUD1, GMFB, GMFG, GMPPA, GMPPB, GMPR, GNA13, GNAI1, GNAI2, GNAI3, GNAQ, GNAS, GNAZ, GNB1, GNB2, GNB4, GNB5, GNG11, GNG5, GOLPH3, GORASP2, GOT1, GOT2, GP1BA, GP1BB, GP5, GP6, GP9, GPD2, GPI, GPS1, GPX1, GPX4, GRAP2, GRB2, GRHPR, GRIPAP1, GRK2, GRK5, GRK6, GSK3A, GSK3B, GSN, GSPT1, GSR, GSS, GSTA1, GSTK1, GSTO1, GSTP1, GTPBP1, GTPBP2, GUCY1A1, GUCY1B1, GUK1, GULP1, GYG1, GYPC, GYS1, H1-4, H2AC20, H2AC4, H2BC12, H3C1, H4C1, HACD3, HACD4, HADH, HADHA, HADHB, HAGH, HARS1, HBA1, HBB, HBD, HCLS1, HDDC3, HDHD2, HEBP1, HEBP2, HECTD3, HEXB, HGS, HIBCH, HIF1AN, HIGD1A, HINT1, HINT2, HINT3, HIP1R, HK1, HLA-A, HLA-B, HLA-E, HM13, HMGCL, HNRNPF, HNRNPH1, HNRNPK, HOOK3, HP, HPCAL1, HPR, HPRT1, HPSE, HPX, HRG, HRNR, HS1BP3, HSD17B10, HSD17B12, HSD17B4, HSP90AA1, HSP90AB1, HSP90B1, HSPA1A, HSPA4, HSPA5, HSPA8, HSPA9, HSPB1, HSPD1, HSPE1, HSPH1, HTRA2, HUWE1, HYOU1, IARS2, ICAM2, IDH1, IDH2, IDH3A, IGBP1, IGF2BP2, IGLL5, IKBKB, IKBKG, IL18, ILK, IMMT, IMPA1, INF2, INPP4B, INPP5A, INPP5B, IPO5, IPO7, IPO9, IQGAP2, IRAG1, IRAG2, IRAK4, ISOC1, IST1, ITGA2, ITGA2B, ITGA5, ITGA6, ITGAV, ITGB1, ITGB3, ITGB5, ITIH1, ITIH2, ITIH4, ITPKB, ITPR1, ITPR2, IVD, JAM3, JCHAIN, KALRN, KGD4, KIAA0513, KIF2A, KIF5B, KLC1, KNG1, KPNA1, KPNA3, KPNA4, KPNB1, KRAS, KRT1, KRT10, KRT14, KRT16, KRT17, KRT2, KRT5, KRT6A, KRT9, KSR1, KTN1, L3HYPDH, LAMA2, LAMP1, LAMP2, LAMTOR1, LAMTOR4, LAMTOR5, LAP3, LARP1, LASP1, LAT, LBP, LCP1, LCP2, LDHA, LDHB, LDLRAP1, LEO1, LETM1, LGALS1, LGALS3BP, LGALSL, LHFPL2, LIMA1, LIMD1, LIMD2, LIMS1, LMAN1, LMAN2, LMNA, LOXL3, LPP, LRBA, LRG1, LRRC32, LRRC47, LRRC57, LRRC59, LRRC8D, LRRFIP1, LRRFIP2, LSM1, LSM12, LSM2, LSM3, LTA4H, LTBP1, LTC4S, LTF, LXN, LY6G6F, LYN, LYPLA1, LYPLA2, LYPLAL1, LYZ, LZIC, M6PR, MACF1, MADD, MAGED2, MAN2B1, MANF, MAOB, MAP2K2, MAP2K3, MAP4, MAPK1, MAPK14, MAPK1IP1L, MAPK3, MAPKAPK2, MAPKAPK3, MAPRE1, MAPRE2, MAT2B, MAVS, MBLAC2, MBNL1, MBP, MCCC2, MCU, MDH1, MDH2, ME1, ME2, MEAK7, MESD, METAP1, METTL26, MFSD6, MGLL, MICAL1, MIF, MINDY1, MLC1, MLEC, MMRN1, MOB1B, MOB3C, MOB4, MPDU1, MPO, MPP1, MPRIP, MPST, MRI1, MSN, MSRA, MT-CO2, MTAP, MTCH1, MTCH2, MTDH, MTHFD1, MTHFS, MTM1, MTMR12, MTPN, MTSS1, MTURN, MVD, MVP, MYADM, MYCT1, MYDGF, MYH1, MYH2, MYH4, MYH7, MYH8, MYH9, MYL1, MYL11, MYL12B, MYL6, MYL9, MYLK, MYO18A, MYO1C, MYO5C, MYO9B, NACA, NAE1, NAGK, NAP1L1, NAP1L4, NAPA, NAPG, NAPRT, NARS1, NAXE, NBEAL2, NCK1, NCK2, NCKAP1, NCKAP1L, NCKIPSD, NCSTN, NDUFA10, NDUFA13, NDUFA2, NDUFA5, NDUFA7, NDUFA8, NDUFA9, NDUFB1, NDUFB10, NDUFB4, NDUFB8, NDUFS1, NDUFS3, NDUFS4, NDUFS5, NDUFS7, NDUFS8, NDUFV1, NDUFV2, NECAP2, NEDD8, NEK7, NEK9, NENF, NEXN, NFKB1, NHERF1, NHLRC2, NIBAN1, NID1, NID2, NIPSNAP2, NIPSNAP3A, NIT1, NIT2, NLRX1, NME1, NME2, NNT, NPEPPS, NPLOC4, NQO2, NRAS, NRBP1, NRGN, NSF, NSFL1C, NT5C3A, NUBP1, NUCB1, NUCB2, NUDC, NUDT2, NUDT5, NUMB, OCIAD1, OGDH, OLA1, OPA1, OPTN, ORAI1, ORM1, ORM2, ORMDL3, OSBP, OSBPL8, OSTC, OSTF1, OTUB1, OTUD6B, OXCT1, OXR1, OXSR1, P2RX1, P4HB, PA2G4, PABPC1, PACS1, PACSIN2, PAFAH1B1, PAFAH1B2, PAFAH1B3, PAICS, PAK2, PAPSS2, PARD3, PARK7, PARVB, PAWR, PCBP1, PCBP2, PCCA, PCCB, PCK2, PCMT1, PCNP, PCSK6, PCYOX1L, PCYT2, PDAP1, PDCD10, PDCD6, PDCD6IP, PDE3A, PDE5A, PDGFA, PDHA1, PDHB, PDIA3, PDIA4, PDIA5, PDIA6, PDLIM1, PDLIM5, PDLIM7, PEA15, PEAR1, PEBP1, PECAM1, PEPD, PF4, PF4V1, PFDN1, PFDN2, PFDN4, PFDN5, PFDN6, PFKL, PFKM, PFKP, PFN1, PGAM1, PGAM5, PGD, PGK1, PGLS, PGM1, PGM2, PGRMC1, PGRMC2, PHB1, PHB2, PI4KA, PICALM, PIH1D1, PIK3CB, PIK3R1, PIN1, PIP4K2A, PIP4P1, PIP4P2, PITHD1, PITPNA, PITPNB, PITPNM2, PKHD1L1, PKM, PKN1, PLA2G4A, PLAA, PLCB2, PLCB3, PLCG2, PLCH1, PLEC, PLEK, PLEKHF2, PLEKHO2, PLG, PLGRKT, PLIN3, PLP2, PLPBP, PLS3, PLXDC2, PLXNA4, PMVK, PNKD, PNP, PON1, PON2, POTEF, POTEI, POTEJ, PPA1, PPA2, PPBP, PPCS, PPIA, PPIB, PPIF, PPIL3, PPM1A, PPM1B, PPM1F, PPME1, PPP1CA, PPP1CB, PPP1CC, PPP1R11, PPP1R12A, PPP1R12C, PPP1R14A, PPP1R2, PPP1R3D, PPP1R3E, PPP1R7, PPP1R9B, PPP2CA, PPP2CB, PPP2R1A, PPP2R2A, PPP2R5A, PPP2R5E, PPP3CA, PPP3R1, PPP6C, PPP6R1, PPP6R3, PRAF2, PRDX1, PRDX2, PRDX3, PRDX4, PRDX5, PRDX6, PREB, PREP, PRG2, PRKAA1, PRKAB1, PRKACA, PRKACB, PRKAR1A, PRKAR1B, PRKAR2A, PRKAR2B, PRKCA, PRKCB, PRKCD, PRKCQ, PRKCSH, PRKG1, PRNP, PROS1, PROSER2, PRPS1L1, PRPS2, PRPSAP2, PRRC1, PRTFDC1, PRUNE1, PRXL2B, PSAP, PSMA1, PSMA2, PSMA3, PSMA4, PSMA5, PSMA6, PSMA7, PSMB1, PSMB10, PSMB2, PSMB3, PSMB4, PSMB5, PSMB6, PSMB7, PSMB8, PSMB9, PSMC1, PSMC2, PSMC3, PSMC4, PSMC5, PSMC6, PSMD1, PSMD10, PSMD11, PSMD12, PSMD13, PSMD14, PSMD2, PSMD3, PSMD4, PSMD5, PSMD6, PSMD7, PSMD9, PSME1, PSME2, PSMF1, PSTPIP2, PTBP1, PTGES3, PTGS1, PTK2, PTK2B, PTP4A2, PTPA, PTPN1, PTPN11, PTPN12, PTPN18, PTPN6, PTPN7, PTPRA, PTPRC, PTPRJ, PTTG1IP, PURA, PURB, PYGB, PYGL, PYM1, PZP, QDPR, RAB10, RAB11A, RAB11B, RAB11FIP3, RAB13, RAB14, RAB18, RAB1A, RAB1B, RAB21, RAB27B, RAB2A, RAB2B, RAB30, RAB32, RAB33A, RAB37, RAB38, RAB3C, RAB3GAP1, RAB3GAP2, RAB4A, RAB5A, RAB5B, RAB5C, RAB6A, RAB6B, RAB6C, RAB7A, RAB8A, RAB8B, RABEP1, RABGAP1, RAC1, RAC2, RAD23A, RAD23B, RALA, RALB, RAN, RANBP1, RAP1A, RAP1B, RAP1GAP2, RAP1GDS1, RAP2B, RAPGEF2, RARRES2, RARS1, RASA1, RASA3, RASGRP2, RBP4, RBPMS2, RDH11, RDX, REEP5, RENBP, RER1, RGCC, RGS10, RGS18, RGS6, RHOA, RHOC, RHOF, RHOG, RIC8A, RIMOC1, RIN3, RIPOR3, RNASE3, RNF11, RNF31, RNH1, RO60, ROCK1, ROCK2, RPE, RPIA, RPLP0, RPLP2, RPN1, RPN2, RPS11, RPS12, RPS6KA3, RPSA, RRAS, RRBP1, RSU1, RTCB, RTN1, RTN2, RTN3, RTN4, RUFY1, RUVBL1, RUVBL2, S100A4, S100A6, S100A8, S100A9, SACM1L, SAMD14, SAMM50, SAR1A, SAV1, SBDS, SCAMP1, SCAMP2, SCAMP3, SCAMP4, SCARF1, SCCPDH, SCFD1, SCP2, SCRN1, SCRN3, SCYL2, SDF2L1, SDHA, SDHB, SEC11A, SEC13, SEC22B, SEC23A, SEC23IP, SEC24C, SEC31A, SEC61B, SEC61G, SEC62, SELENOF, SELENOP, SELENOT, SELP, SEPTIN11, SEPTIN5, SEPTIN6, SEPTIN7, SEPTIN9, SERPINA1, SERPINA3, SERPINA6, SERPINB1, SERPINB6, SERPINB9, SERPINC1, SERPIND1, SERPINE1, SERPINE2, SERPINF1, SERPING1, SERPINH1, SFXN1, SFXN3, SH3BGRL, SH3BGRL2, SH3BGRL3, SH3GL1, SH3GLB1, SH3GLB2, SHMT2, SIRT2, SKAP2, SKIC3, SKP1, SLA2, SLAIN2, SLC25A1, SLC25A11, SLC25A13, SLC25A15, SLC25A20, SLC25A3, SLC25A5, SLC25A6, SLC27A4, SLC2A3, SLC3A2, SLC44A1, SLC44A2, SLC4A1, SLC6A4, SLC9A1, SLC9A9, SLFN14, SLK, SLMAP, SMAD2, SMAP2, SMIM1, SMIM5, SMS, SMTN, SNAP23, SNAP29, SNAPIN, SNCA, SND1, SNTB1, SNTB2, SNX12, SNX17, SNX2, SNX3, SNX5, SNX6, SNX9, SOD1, SOD2, SORT1, SPARC, SPCS1, SPCS2, SPECC1, SPG11, SPN, SPTAN1, SPTB, SPTBN1, SQOR, SQSTM1, SRC, SRGN, SRI, SRPRA, SRPRB, SSBP1, SSR1, SSR3, SSR4, ST13, ST3GAL6, STAM, STAMBP, STAT1, STAT3, STAT5A, STAT5B, STEAP3, STIM1, STIP1, STK10, STK24, STK26, STK3, STK38, STK39, STK4, STOM, STOML2, STON2, STRAP, STRN, STRN3, STRN4, STT3A, STT3B, STX11, STX4, STX7, STXBP1, STXBP2, STXBP3, STXBP5, SUCLA2, SUCLG1, SUGT1, SULT1A3, SUMO2, SURF4, SUSD1, SYK, SYNCRIP, SYNE1, SYTL4, TAB1, TACC1, TACC3, TAGLN2, TALDO1, TAOK1, TAOK3, TAP1, TAP2, TAPBP, TARS1, TARS3, TAX1BP3, TBC1D10B, TBC1D13, TBC1D15, TBC1D23, TBCA, TBCB, TBK1, TBXA2R, TBXAS1, TC2N, TCP1, TDRP, TESC, TEX264, TF, TFAM, TFG, TFPI, TFRC, TGFB1, TGFB1I1, TGOLN2, THBS1, TIMM44, TIMP1, TIPRL, TJP2, TKFC, TKT, TLN1, TLN2, TM9SF2, TM9SF4, TMED10, TMED4, TMED7, TMED8, TMED9, TMEM109, TMEM165, TMEM256, TMEM258, TMEM263, TMEM33, TMEM40, TMEM41B, TMEM43, TMEM63A, TMEM63B, TMEM87B, TMOD3, TMPPE, TMSB4X, TMT1A, TMX1, TMX3, TNFAIP8, TNIK, TNPO1, TNS1, TOLLIP, TOM1, TOM1L2, TOMM22, TOMM70, TOR4A, TPD52, TPD52L2, TPI1, TPM1, TPM2, TPM3, TPM4, TPP1, TPP2, TPST2, TPT1, TRAM2, TRAPPC3, TREML1, TREML2, TRIM21, TRIM25, TRIM58, TRIP10, TRIQK, TSC22D3, TSC22D4, TSG101, TSN, TSPAN14, TSPAN15, TSPAN32, TSPAN9, TSPO, TST, TSTD1, TTC1, TTC27, TTLL12, TTN, TTR, TTYH3, TUBA1B, TUBA1C, TUBA4A, TUBA8, TUBB, TUBB1, TUBB4B, TUBG1, TUFM, TWF2, TXN, TXNDC12, TXNDC17, TXNDC5, TXNL1, TXNRD1, TXNRD2, TYMP, UBA1, UBA3, UBA5, UBA6, UBA7, UBAP2L, UBASH3B, UBB, UBE2D3, UBE2F, UBE2J1, UBE2K, UBE2L3, UBE2M, UBE2N, UBE2O, UBE2V1, UBE2V2, UBFD1, UBL4A, UBQLN1, UBR1, UBR4, UBXN1, UBXN4, UBXN6, UCHL3, UFC1, UFD1, UFL1, UGGT1, UGP2, UNC13D, UNC45A, UNC79, UPF1, UQCRB, UQCRC1, UQCRC2, UQCRFS1, UQCRH, UROD, USO1, USP14, USP15, USP47, USP5, UTRN, VAMP3, VAMP7, VAMP8, VAPA, VAPB, VASP, VAT1, VAV1, VBP1, VCL, VCP, VDAC1, VDAC2, VDAC3, VIL1, VIM, VIPAS39, VKORC1, VKORC1L1, VMA21, VPS13A, VPS13C, VPS16, VPS26B, VPS28, VPS29, VPS33B, VPS35, VPS37A, VPS37B, VPS4A, VPS4B, VPS53, VSIR, VTA1, VTI1B, VTN, VWA5A, VWF, WARS1, WAS, WASF2, WASF3, WASHC5, WBP2, WDFY1, WDR1, WDR11, WDR13, WDR37, WDR44, WIPF1, XPNPEP1, XPO1, XPO7, XYLT2, YARS1, YBX3, YES1, YIPF2, YOD1, YWHAB, YWHAE, YWHAG, YWHAH, YWHAQ, YWHAZ, ZC3HAV1, ZC3HAV1L, ZMPSTE24, ZNF185, ZNF626, ZW10, ZYX, ZZEF1

Column: 10.1074_M116.060368_mcp.M116.060368-1.xlsx-uniprot_info-Gene_names_primary
Caption: Supplemental Data
Genes (1897): A1BG, AARS1, ABCC1, ABCC4, ABCE1, ABHD11, ABHD16A, ABHD17B, ABLIM3, ACAA1, ACAA2, ACACA, ACAD8, ACAD9, ACADM, ACADS, ACADSB, ACADVL, ACAP2, ACAT1, ACAT2, ACBD3, ACLY, ACO1, ACO2, ACOT13, ACOT7, ACOT8, ACOT9, ACOX1, ACP1, ACSBG1, ACSF3, ACSL1, ACSL4, ACSL5, ACSS1, ACSS2, ACTN1, ACTN2, ACTN4, ACTR10, ACTR2, ACVR1, ACYP1, ADAM10, ADAMDEC1, ADD1, ADD3, ADH5, ADPRH, ADRA2A, ADSL, ADSS2, AFAP1, AFG3L2, AFM, AGK, AGL, AGPAT1, AGPS, AGT, AHCY, AHCYL1, AHCYL2, AHSA1, AHSG, AIF1, AIFM1, AIMP1, AIP, AK2, AK3, AKAP19, AKR1A1, AKR1B1, AKT1, AKT2, ALAD, ALB, ALDH16A1, ALDH18A1, ALDH4A1, ALDH6A1, ALDH9A1, ALDOA, ALG5, ALOX12, AMBP, ANGPT1, ANKFY1, ANKMY2, ANKRD28, ANKS1A, ANO10, ANO6, ANXA1, ANXA11, ANXA3, ANXA4, ANXA5, ANXA6, ANXA7, AP1B1, AP1G1, AP1G2, AP1S1, AP1S2, AP2A1, AP2A2, AP2B1, AP2M1, AP3B1, AP3D1, AP3S1, AP4E1, APCS, APEH, APLP2, APMAP, APOA1, APOA2, APOA4, APOBR, APOC1, APOC2, APOC3, APOD, APOE, APOH, APOL1, APOM, APOOL, APP, APPL1, APPL2, APRT, ARAP1, ARCN1, ARFGAP1, ARFGAP2, ARFGEF1, ARFGEF2, ARFIP1, ARHGAP1, ARHGAP10, ARHGAP15, ARHGAP17, ARHGAP25, ARHGAP4, ARHGAP6, ARHGDIA, ARHGDIB, ARHGEF1, ARHGEF12, ARHGEF2, ARL1, ARL15, ARL2, ARL3, ARL6IP5, ARL8A, ARL8B, ARMC6, ARMC8, ARMCX3, ARPC1A, ARPC2, ARPC3, ARPC4, ARPC5, ARPC5L, ASAH1, ASAP1, ASAP2, ASL, ASMTL, ASPSCR1, ASRGL1, ATE1, ATG3, ATG4C, ATIC, ATL1, ATL3, ATP11B, ATP13A1, ATP1B3, ATP2A2, ATP2A3, ATP2C1, ATP5F1A, ATP5F1B, ATP5F1C, ATP5F1D, ATP5IF1, ATP5ME, ATP5MF, ATP5PB, ATP5PD, ATP5PF, ATP5PO, ATP6AP1, ATP6V0A1, ATP6V0D1, ATP6V1A, ATP6V1C1, ATP6V1D, ATP6V1F, ATP6V1G1, ATP6V1H, ATP8A1, ATP9B, ATXN10, AZU1, B2M, BAG2, BAG5, BAG6, BANF1, BANK1, BAX, BCAP29, BCAP31, BCL2L1, BCR, BET1, BET1L, BID, BLMH, BLOC1S1, BLVRA, BLVRB, BPNT1, BRI3BP, BRK1, BROX, BSG, BZW1, BZW2, C11orf68, C1QB, C1QBP, C1QC, C1S, C1orf116, C1orf198, C2CD2L, C2CD5, C4BPA, C5, C6, C7, C8B, C8G, C9, CA1, CA13, CA2, CAB39, CACYBP, CAD, CALCOCO1, CALR, CALU, CAMK2D, CANT1, CANX, CAPN1, CAPN2, CAPZA1, CAPZA2, CAPZB, CARMIL1, CARS1, CARS2, CASP3, CASP6, CASS4, CAST, CAT, CAVIN2, CBL, CC2D1A, CCDC22, CCDC43, CCDC47, CCDC6, CCDC91, CCDC9B, CCL5, CCN2, CCNDBP1, CCNY, CCS, CCT2, CCT3, CCT4, CCT5, CCT7, CCT8, CD109, CD151, CD226, CD2AP, CD36, CD40, CD40LG, CD46, CD47, CD55, CD59, CD5L, CD63, CD82, CD84, CD9, CDC37, CDC50A, CDK5, CDK5RAP3, CDS2, CDV3, CELF2, CEP131, CFB, CFHR2, CFI, CHCHD3, CHID1, CHMP1A, CHMP1B, CHMP2A, CHMP3, CHMP4A, CHMP4B, CHMP5, CHMP6, CHORDC1, CHP1, CIAPIN1, CIRBP, CISD1, CISD2, CKAP5, CLASP1, CLASP2, CLCC1, CLCN7, CLDN3, CLDN5, CLEC11A, CLEC1B, CLIC1, CLIC4, CLINT1, CLIP1, CLIP2, CLPP, CLTA, CLTB, CLTC, CLU, CMIP, CMPK1, CMTM5, CNDP2, CNP, CNPY2, CNPY3, CNST, COA3, COASY, COG1, COG2, COG4, COG6, COMT, COPA, COPB1, COPB2, COPE, COPG1, COPG2, COPS2, COPS3, COPS4, COPS5, COPS6, COPS7A, COPS7B, COPS8, COPZ1, CORO1A, CORO7, COTL1, COX15, COX4I1, COX5A, COX5B, COX6B1, COX6C, COX7A2, COX7A2L, COXFA4, CP, CPNE1, CPOX, CPPED1, CPT1A, CPT2, CRACD, CRAT, CRBN, CRELD1, CRK, CRKL, CRLF3, CRTAP, CRYL1, CRYZ, CS, CSDE1, CSE1L, CSK, CSNK2B, CSRP1, CST3, CSTB, CTDSPL, CTNNA1, CTNNB1, CTNND1, CTPS1, CTPS2, CTSA, CTSC, CTSD, CTSG, CTSW, CTTN, CUL2, CUL3, CUL4A, CUL5, CUTA, CYB5B, CYB5R3, CYC1, CYCS, CYP20A1, CZIB, DAB2, DAD1, DAG1, DAPP1, DARS1, DARS2, DAZAP1, DBI, DBN1, DBNL, DBT, DCD, DCTD, DCTN1, DCTN2, DCTN3, DCTN4, DCTN5, DCUN1D1, DCXR, DDB1, DDI2, DDOST, DDRGK1, DDX1, DDX6, DECR1, DENND2C, DENND3, DENR, DERA, DGKA, DGKG, DGLUCY, DHRS7, DHRS7B, DHX29, DIABLO, DIPK2A, DLAT, DLD, DLGAP4, DLST, DMAC2L, DMTN, DNAJA1, DNAJA2, DNAJB1, DNAJB11, DNAJB2, DNAJC13, DNAJC16, DNAJC3, DNAJC9, DNM1, DNM1L, DNM2, DNM3, DNPEP, DOCK8, DOK1, DOK2, DOK3, DPM1, DPM3, DPP3, DPP7, DPYD, DSTN, DTD1, DTYMK, DUSP23, DUSP3, DUT, DYNC1H1, DYNC1LI1, DYNLL1, DYNLL2, ECE1, ECH1, ECHDC1, ECHS1, ECI1, ECI2, ECM1, ECPAS, EEA1, EEF1B2, EEF1D, EEF1G, EFEMP1, EFNB1, EFR3A, EGF, EHD1, EHD4, EHHADH, EIF2AK2, EIF2B1, EIF2B5, EIF2S1, EIF2S2, EIF3A, EIF3B, EIF3C, EIF3D, EIF3E, EIF3F, EIF3G, EIF3H, EIF3I, EIF3J, EIF3K, EIF3L, EIF3M, EIF4B, EIF4E, EIF4G1, EIF4G2, EIF4H, EIF5, EIF5B, EIF6, ELAVL1, ELOB, ELOC, EMC1, EMC2, EMC8, EMD, EMILIN1, EML2, EML3, EML4, ENDOD1, ENO1, ENO2, ENOPH1, ENOSF1, ENSA, EPB41, EPB41L3, EPHX1, EPHX2, EPN1, EPRS1, EPS15, EPS15L1, ERAP1, ERC1, ERLIN1, ERLIN2, ERMP1, ERP29, ERP44, ESAM, ESD, ESYT1, ETF1, ETFA, ETFB, ETHE1, EXOC1, EXOC2, EXOC3, EXOC3L2, EXOC3L4, EXOC4, EXOC5, EXOC6B, EXOC7, EXOC8, EZR, F11R, F13B, F2, F2RL3, F5, FABP5, FADD, FAF1, FAF2, FAH, FAM107B, FAM114A2, FAM120A, FAM177A1, FAM234A, FAM3C, FAM89B, FAM91A1, FARSB, FASN, FBLN5, FBXO7, FCER1G, FDPS, FER, FERMT2, FERMT3, FES, FETUB, FGA, FGB, FGD3, FGD4, FGFR1OP2, FGG, FH, FHIP2A, FHL1, FHL2, FHL3, FHOD1, FIBP, FIS1, FKBP15, FKBP1A, FKBP2, FKBP3, FKBP5, FKBP8, FLII, FLNA, FLOT1, FLOT2, FN1, FN3K, FN3KRP, FNBP1L, FUT8, FYB1, FYCO1, G3BP1, G6PD, GABARAPL2, GAK, GALK1, GALK2, GALT, GANAB, GAPDH, GAPVD1, GART, GAS2L1, GATD1, GATD3, GATM, GBE1, GBF1, GCC2, GCDH, GCLM, GCN1, GDI1, GDI2, GET3, GFPT1, GFUS, GGA1, GGA3, GGCT, GGH, GGPS1, GHDC, GIPC1, GIPC3, GIT1, GIT2, GLB1, GLG1, GLIPR2, GLO1, GLOD4, GLRX3, GLRX5, GLS, GLTP, GMFB, GMFG, GMIP, GMPPA, GMPPB, GMPR, GMPR2, GMPS, GNAZ, GNB2, GNB4, GNB5, GOLGA2, GOLGA3, GOLGB1, GOLIM4, GOLPH3, GORASP2, GOT1, GOT2, GP1BA, GP1BB, GP5, GP6, GP9, GPD1L, GPD2, GPI, GPLD1, GPS1, GPSM3, GPX1, GPX4, GRAP2, GRB2, GRHPR, GRIPAP1, GRK6, GRPEL1, GSDMD, GSK3A, GSK3B, GSN, GSR, GSS, GSTK1, GSTM3, GSTM5, GSTO1, GSTP1, GTPBP1, GTPBP2, GUCY1A1, GUCY1B1, GUSB, GYG1, GYS1, HACD3, HACD4, HACL2, HADH, HADHA, HADHB, HAGH, HBS1L, HCLS1, HDAC6, HDGF, HDHD2, HDLBP, HEBP2, HECTD3, HECTD4, HEXA, HEXB, HEXIM2, HGD, HGS, HIBADH, HIBCH, HINT1, HINT2, HLA-E, HM13, HNRNPF, HNRNPK, HOOK3, HP, HPRT1, HPS1, HPSE, HPX, HRG, HS1BP3, HSD17B10, HSD17B11, HSD17B12, HSD17B4, HSPA4, HSPA9, HSPB1, HSPD1, HSPE1, HSPH1, HTT, HUWE1, HYCC1, HYI, HYOU1, IARS1, IARS2, ICAM2, IDH1, IDH2, IDH3A, IER3IP1, IFI35, IFT27, IGBP1, IGFALS, IGFBP3, IKBKB, IKBKG, ILK, IMMT, IMPA1, IMPDH2, INF2, INPP4B, INPP5A, INPP5B, INPP5D, INPPL1, IPO5, IPO7, IPO9, IRAG1, IRAG2, IRAK4, IRGQ, ISOC1, ISOC2, IST1, ITGA2, ITGA2B, ITGA5, ITGA6, ITGAV, ITGB1, ITGB3, ITGB5, ITIH1, ITIH2, ITIH4, ITPA, ITPKB, ITPRID2, IVD, JAGN1, JAK2, JAK3, JAM3, JCHAIN, KANK2, KARS1, KAZN, KCNA3, KGD4, KIAA0513, KIF13B, KLC1, KNG1, KPNA3, KPNA4, KPNA6, KPNB1, KRT9, KSR1, KTN1, KYAT3, L2HGDH, L3HYPDH, LACTB, LACTB2, LAMA4, LAMA5, LAMB1, LAMC1, LAMP1, LAMTOR1, LAMTOR2, LAMTOR3, LANCL2, LANCL3, LAP3, LARS1, LASP1, LBP, LCP1, LCP2, LDLRAP1, LETM1, LGALS1, LGALS12, LGALS3BP, LGALS8, LGALSL, LHFPL2, LIMA1, LIMD1, LMAN1, LMAN2, LMNA, LNPEP, LONP1, LOXL3, LPCAT3, LPP, LRCH1, LRG1, LRPPRC, LRRC32, LRRC40, LRRC47, LRRC57, LRRC59, LRRC8D, LRRFIP1, LRRFIP2, LSM1, LSS, LTA4H, LTF, LXN, LY6G6F, LYPLA1, LYPLA2, LYPLAL1, LYZ, LZIC, M6PR, MADD, MAGT1, MAN1A1, MAN2A1, MAN2A2, MANF, MAP1S, MAP2K1, MAP2K4, MAP4, MAP4K2, MAP4K5, MAPK1, MAPK14, MAPK3, MAPRE1, MAPRE2, MAT2A, MAT2B, MBP, MCCC2, MCU, MDH1, MDH2, ME1, MESD, METAP1, METAP2, MFF, MFN2, MFSD6, MGAT1, MGLL, MIA3, MICAL1, MIEN1, MIF, MINDY1, MLC1, MLEC, MLYCD, MMRN1, MMUT, MOB2, MOB3C, MOB4, MOGS, MON2, MPI, MPL, MPO, MPP1, MPRIP, MPST, MRI1, MRPL12, MRPL24, MSN, MSRA, MT-CO2, MTAP, MTCH1, MTCH2, MTDH, MTHFR, MTHFS, MTM1, MTMR12, MTMR14, MTOR, MTPN, MTSS1, MVD, MVP, MYADM, MYCBP, MYCBP2, MYCT1, MYD88, MYDGF, MYL6, MYL9, MYLK, MYO18A, MYO1C, MYO9B, NAA15, NACA, NADSYN1, NAE1, NAGA, NAGK, NAMPT, NANS, NAP1L1, NAP1L4, NAPA, NAPRT, NARS1, NAXE, NBAS, NBEAL2, NCK1, NCK2, NCKAP1, NCKAP1L, NCKIPSD, NCLN, NCOA7, NCSTN, NDUFA10, NDUFA12, NDUFA13, NDUFA2, NDUFA5, NDUFA8, NDUFA9, NDUFAB1, NDUFB10, NDUFB11, NDUFB4, NDUFB6, NDUFB9, NDUFC2, NDUFS1, NDUFS2, NDUFS3, NDUFS4, NDUFS5, NDUFS7, NDUFV1, NDUFV2, NECAP2, NECTIN2, NEDD4L, NEDD8, NEK7, NEK9, NENF, NEXN, NFATC1, NFKB1, NFU1, NHERF1, NHLRC2, NIBAN1, NID1, NID2, NIF3L1, NIPSNAP2, NIT1, NIT2, NLRX1, NME1, NME2, NMNAT3, NNT, NPLOC4, NRBP1, NRDC, NRGN, NSFL1C, NT5C, NT5C3A, NUCB1, NUCB2, NUDC, NUDT2, NUDT3, NUDT5, NUTF2, OCIAD1, OGA, OLA1, OPA1, OPHN1, OPLAH, OPTN, ORAI1, ORM1, ORM2, OSBP, OSBPL3, OSTF1, OTUB1, OTUD6B, OTULIN, OXCT1, OXR1, OXSR1, P2RX1, P3H1, P4HB, PA2G4, PACS1, PACSIN2, PAFAH1B1, PAFAH1B2, PAFAH1B3, PAICS, PAIP1, PANX1, PARD3, PARK7, PAWR, PBDC1, PCCA, PCCB, PCMT1, PCNP, PCTP, PCYOX1L, PCYT2, PDAP1, PDCD10, PDCD5, PDCD6, PDCD6IP, PDE5A, PDGFA, PDGFD, PDHB, PDHX, PDIA3, PDIA4, PDIA5, PDIA6, PDK1, PDK3, PDLIM5, PDLIM7, PEA15, PEAR1, PEBP1, PECAM1, PEF1, PEPD, PEX11B, PF4, PFAS, PFDN2, PFDN4, PFDN5, PFDN6, PFKL, PFKM, PFKP, PFN1, PGAM5, PGD, PGLS, PGM1, PGM2, PGM2L1, PGP, PGRMC1, PGRMC2, PHB1, PHB2, PHKB, PHPT1, PICALM, PIK3CB, PIK3CG, PIK3R6, PIP4P2, PITHD1, PITPNA, PITPNB, PKHD1L1, PKN1, PLA2G4A, PLAA, PLCB2, PLCB3, PLCB4, PLCG2, PLEKHF2, PLEKHO1, PLEKHO2, PLGRKT, PLIN3, PLOD3, PLPBP, PLSCR1, PLXDC2, PLXNB2, PLXNB3, PMM2, PMPCB, PMVK, PNKD, PON1, PON3, PPA1, PPA2, PPBP, PPCDC, PPCS, PPIB, PPID, PPIH, PPIL3, PPM1A, PPM1B, PPM1F, PPME1, PPP1CA, PPP1CB, PPP1R12A, PPP1R12C, PPP1R14A, PPP1R21, PPP1R3D, PPP1R3E, PPP1R7, PPP2CA, PPP3R1, PPP5C, PPP6C, PPP6R1, PPP6R3, PRAF2, PRDX1, PRDX2, PRDX3, PRDX4, PRDX5, PRDX6, PREP, PRG3, PRKACB, PRKAG1, PRKAR1A, PRKAR1B, PRKAR2A, PRKAR2B, PRKCD, PRKCQ, PRKCSH, PROS1, PROSER2, PRPSAP2, PRRC1, PRTFDC1, PRUNE1, PRXL2B, PSAP, PSMA1, PSMA2, PSMA3, PSMA4, PSMA5, PSMA6, PSMB1, PSMB10, PSMB2, PSMB3, PSMB4, PSMB6, PSMB7, PSMB8, PSMB9, PSMC2, PSMC3, PSMC4, PSMC6, PSMD1, PSMD10, PSMD11, PSMD12, PSMD13, PSMD14, PSMD2, PSMD3, PSMD4, PSMD5, PSMD6, PSMD7, PSMD8, PSMD9, PSME1, PSME2, PSMF1, PSTPIP2, PTGES3, PTGR3, PTK2B, PTPA, PTPN1, PTPN11, PTPN12, PTPN18, PTPN23, PTPN6, PTPN7, PTPRA, PTPRC, PTPRJ, PTRHD1, PUDP, PURA, PYGB, PYGL, PYM1, PZP, QDPR, QSOX1, RAB10, RAB11FIP3, RAB13, RAB14, RAB18, RAB1A, RAB21, RAB27A, RAB27B, RAB2A, RAB2B, RAB30, RAB33A, RAB35, RAB37, RAB3C, RAB3GAP1, RAB3GAP2, RAB4A, RAB4B, RAB6A, RAB6B, RAB7A, RAB8A, RAB8B, RABEP1, RABEP2, RABGEF1, RABGGTA, RABL6, RAD23B, RALB, RAN, RANGAP1, RAP1GDS1, RAP2B, RAPGEF2, RARRES2, RARS1, RASA1, RASGRP2, RBP4, RCN2, RDH14, RDX, REEP5, RELA, RELCH, RELN, RENBP, RETREG3, RFLNB, RGCC, RGS10, RGS19, RHEB, RHOF, RHOT1, RHOT2, RIC8A, RILP, RIN3, RIPOR3, RIT1, RMDN3, RNASE3, RNASEL, RNASET2, RNF11, RNF123, RNF213, RNH1, RO60, ROCK1, RP2, RPIA, RPL12, RPLP2, RPN1, RPN2, RPS12, RPS16, RPS17, RPS28, RPS3, RPSA, RSU1, RTCA, RTCB, RTN1, RTN2, RTN3, RTN4, RTRAF, RUSF1, RUVBL1, RUVBL2, S100A4, S100A6, S100A8, S100A9, SAA4, SACM1L, SAG, SAMD14, SAMM50, SAR1A, SAR1B, SBDS, SCAMP1, SCAMP2, SCAMP3, SCAMP4, SCARF1, SCCPDH, SCFD1, SCP2, SCPEP1, SCRN1, SCYL1, SCYL2, SDHA, SDHB, SEC11A, SEC22B, SEC23A, SEC23IP, SEC24A, SEC24C, SEC24D, SEC31A, SEC61B, SEC62, SEC63, SELP, SEMA4D, SERPINA3, SERPINA5, SERPINA6, SERPINB6, SERPINC1, SERPIND1, SERPINE1, SERPINE2, SERPINF1, SERPINF2, SERPING1, SERPINH1, SFXN1, SFXN3, SGTA, SH3BGRL, SH3BGRL2, SH3BGRL3, SH3BP1, SH3GLB1, SH3GLB2, SH3PXD2A, SH3PXD2B, SHMT1, SHMT2, SIRT2, SIRT5, SKAP2, SKIC2, SKIC3, SKIC8, SKP1, SLA2, SLAIN2, SLC16A3, SLC25A1, SLC25A11, SLC25A12, SLC25A13, SLC25A15, SLC25A20, SLC25A24, SLC25A3, SLC27A4, SLC2A1, SLC30A5, SLC3A2, SLC44A1, SLC44A2, SLC4A1, SLC9A1, SLC9A9, SLFN14, SLK, SMAP2, SMS, SMTN, SNAP23, SNAP29, SNAPIN, SND1, SNX1, SNX12, SNX17, SNX2, SNX3, SNX5, SNX6, SNX9, SOD1, SOD2, SORD, SORT1, SPARC, SPCS2, SPECC1, SPN, SPTA1, SPTAN1, SPTB, SPTLC1, SQOR, SRGN, SRI, SRPRA, SRPRB, SSBP1, SSH1, SSR1, SSR3, SSR4, ST3GAL6, STAM, STAM2, STAMBP, STARD3NL, STAT1, STAT3, STEAP3, STIM1, STIP1, STK10, STK24, STK26, STK3, STK39, STK4, STOM, STOML2, STON2, STRAP, STRIP2, STRN, STRN3, STRN4, STT3A, STT3B, STX11, STX12, STX16, STX5, STX7, STX8, STXBP1, STXBP2, STXBP3, STXBP5, SUCLA2, SUCLG1, SUCLG2, SUGT1, SULT1A3, SULT1A4, SUMF2, SURF4, SUSD1, SVIP, SYNCRIP, SYNGR2, TAB1, TACC3, TAGLN2, TALDO1, TANGO2, TAOK1, TAOK3, TAP1, TAP2, TAPBP, TARDBP, TARS1, TARS3, TAX1BP3, TBC1D10B, TBC1D13, TBC1D15, TBC1D20, TBC1D23, TBC1D24, TBC1D5, TBC1D8B, TBCA, TBCB, TBCD, TBCE, TBK1, TBXAS1, TC2N, TCP1, TDRP, TESC, TEX264, TF, TFAM, TFG, TFPI, TFRC, TGFB1, TGFB1I1, TIMCC, TIMM44, TIMM50, TIMP1, TJP2, TKFC, TKT, TM9SF2, TM9SF4, TMCC2, TMCO1, TMED10, TMED2, TMED5, TMED7, TMED8, TMEM263, TMEM33, TMEM40, TMEM43, TMEM63A, TMEM87B, TMT1A, TMX1, TMX3, TNFAIP8, TNPO3, TNS1, TOLLIP, TOM1L2, TOMM22, TOMM34, TOMM40, TOMM70, TOR1A, TOR4A, TPD52, TPD52L2, TPI1, TPMT, TPP1, TPP2, TPST2, TRAF2, TRAF6, TRAP1, TRAPPC10, TRAPPC11, TRAPPC3, TRAPPC4, TREML1, TRIM21, TRIM25, TRIM58, TRIOBP, TRIP10, TSG101, TSN, TSNAX, TSPAN14, TSPAN32, TSPAN33, TSPAN9, TST, TTC1, TTC27, TTC7B, TTLL12, TTR, TTYH3, TUBA8, TUBB1, TUFM, TWF2, TXN, TXNDC12, TXNDC17, TXNDC5, TXNDC9, TXNL1, TXNL4A, TXNRD1, TYMP, UACA, UBA1, UBA3, UBA5, UBA6, UBA7, UBAP1, UBAP2L, UBASH3B, UBE2H, UBE2J1, UBE2K, UBE2L3, UBE2M, UBE2O, UBE3C, UBE4B, UBL4A, UBR1, UBXN1, UBXN6, UCHL3, UCHL5, UFC1, UFD1, UFL1, UGGT1, UGP2, UMPS, UNC13D, UNC45A, UPF1, UQCRB, UQCRC1, UQCRC2, UQCRH, UROD, USO1, USP14, USP15, USP24, USP47, USP5, UTRN, VAMP7, VAMP8, VAPA, VAPB, VARS1, VASP, VAT1, VAV1, VAV3, VCL, VCP, VCPIP1, VDAC1, VDAC2, VDAC3, VIL1, VIPAS39, VPS11, VPS13A, VPS13C, VPS16, VPS18, VPS25, VPS26B, VPS28, VPS29, VPS33A, VPS33B, VPS35, VPS36, VPS37B, VPS39, VPS41, VPS45, VPS52, VPS53, VTA1, VTI1A, VTI1B, VTN, VWA5A, VWF, WARS1, WAS, WASF1, WASF2, WASF3, WASHC5, WBP2, WDFY1, WDR1, WDR11, WDR13, WDR37, WDR44, WIPF1, XK, XPO1, XPO4, XPO7, XPOT, XRN1, XYLT2, YARS1, YARS2, YKT6, YOD1, YWHAE, YWHAZ, ZC3HAV1, ZFAND2B, ZMPSTE24, ZNF185, ZPR1, ZW10, ZYX
